Source: Rummagene, which extracts columns of genes from supplementary tables. Genes are given as human symbols even where the study used another organism, and not in the table's order.

Genes (9): IL6, CCL5, IL17A, IL4, IL9, CCL2, IL13, IL10, IL5
Column: v1.xml-Table_1-Cytokine_pg_ml

Paper: PMC4237210
